Paper: PMC8716202
Gene lists read by software from the paper's tables and supplementary files (Rummagene). Names were converted to human gene symbols, whatever the organism studied; row order is not kept.

Column: ECAM2021-7849032.nxml--Target_name
Caption: of the first 20 targets with a higher degree of integration are shown in **Table 2**  The first 20 key targets of LGZG decoction in treating hyperlipidemiasTNFAKT1PPARGPPARAIL1BPTGS2RXRAEGFRACEHMGCRNR3C1ABCA1AGTNR1H3IFNGESR1RENIL4CETPRXRB
Genes (20): ABCA1, ACE, AGT, AKT1, CETP, EGFR, ESR1, HMGCR, IFNG, IL1B, IL4, NR1H3, NR3C1, PPARA, PPARG, PTGS2, REN, RXRA, RXRB, TNF
